Paper: PMC13655129
Source: Rummagene, which extracts columns of genes from supplementary tables. Genes are given as human symbols even where the study used another organism, and not in the table's order.

Column: v1.xml-Table_2-Sample
Genes (9): RPS17, RPS23, RPS20, RPS13, RPS18, RPS16, RPS21, RPS15, RPS19

Column: v1.xml-Table_3-Sample
Genes (8): RPS24, RPS29, HTR1E, RPS26, RPS27, RPS25, FAU, RPS28
